Paper: PMC9925512
Source: Rummagene, which extracts columns of genes from supplementary tables. Genes are given as human symbols even where the study used another organism, and not in the table's order.

Column: 12013_2022_Article_1124.nxml--Symbol
Caption: also can be used to identify ferroptosis-associated diseases. We identified five ferroptosis-associated genes (Table **1**)  A list of ferroptosis-associated genes related to glioma, was screened through the FerrDb databaseKEAP1NFE2L2NOX4ATF4ASCL4
Genes (5): NOX4, ATF4, NFE2L2, ASCL4, KEAP1
